Paper: PMC12769668 (part 4 of 5)
Gene lists read by software from the paper's tables and supplementary files (Rummagene). Names were converted to human gene symbols, whatever the organism studied; row order is not kept.

Column: 41467_2025_66625_MOESM4_ESM.xlsx-Fig_5F_MICT-Unnamed_8; 41467_2025_66625_MOESM4_ESM.xlsx-Fig5F_SIT-Unnamed_8
Genes (2165): A1BG, A2M, A2ML1, AAMDC, AARS1, AASDHPPT, ABCB7, ABCD3, ABCE1, ABCF3, ABHD10, ABHD11, ABHD14B, ABHD5, ABI3BP, ABLIM1, ACAA1, ACAA2, ACACB, ACAD8, ACAD9, ACADM, ACADS, ACADSB, ACADVL, ACAT1, ACIN1, ACO1, ACO2, ACOT1, ACOT13, ACOT2, ACOT9, ACOX1, ACP1, ACSF2, ACSF3, ACSL1, ACSL3, ACSS1, ACSS2, ACSS3, ACTA1, ACTA2, ACTB, ACTC1, ACTN2, ACTN3, ACTR10, ACTR1A, ACTR1B, ACTR2, ACTR3, ACY1, ACYP2, ADD1, ADH1B, ADH1C, ADH5, ADHFE1, ADIPOQ, ADK, ADPRHL1, ADPRS, ADRM1, ADSL, ADSS1, AFG3L2, AGL, AGMAT, AGO2, AGRN, AGT, AHCY, AHCYL1, AHCYL2, AHNAK, AHSA1, AHSG, AIFM1, AIMP1, AIMP2, AK1, AK2, AK3, AK4, AKAP1, AKR1A1, AKR1B1, AKR1C2, AKR1C3, AKR7A2, AKT2, ALAD, ALB, ALDH16A1, ALDH1A1, ALDH1B1, ALDH1L1, ALDH2, ALDH3A1, ALDH3A2, ALDH4A1, ALDH5A1, ALDH6A1, ALDH9A1, ALDOA, ALDOC, ALOX12B, ALOXE3, ALPK3, ALYREF, AMBP, AMPD1, ANK2, ANK3, ANKRD1, ANKRD2, ANP32A, ANP32B, ANXA1, ANXA11, ANXA2, ANXA3, ANXA4, ANXA5, ANXA6, ANXA7, AOC3, AP1B1, AP1G1, AP1M1, AP1S2, AP2A1, AP2B1, AP2M1, AP2S1, APCS, APEH, APEX1, APIP, APOA1, APOA2, APOB, APOBEC2, APOC1, APOC3, APOD, APOE, APOH, APOL2, APOO, APOOL, APPL1, APRT, ARCN1, ARF3, ARF4, ARF6, ARFIP1, ARG1, ARHGAP1, ARHGDIA, ARHGDIB, ARIH2, ARL1, ARL3, ARL6IP5, ARMC1, ARMCX3, ARPC1A, ARPC1B, ARPC2, ARPC3, ARPC4, ARPC5, ARPC5L, ARPP19, ART3, ASAH1, ASMTL, ASPA, ASPN, ASS1, ATG7, ATIC, ATL2, ATL3, ATOX1, ATP1A1, ATP1A2, ATP1B1, ATP1B4, ATP2A1, ATP2A2, ATP2A3, ATP2B1, ATP2B4, ATP5F1A, ATP5F1B, ATP5F1C, ATP5F1D, ATP5F1E, ATP5ME, ATP5MG, ATP5MJ, ATP5MK, ATP5PB, ATP5PD, ATP5PF, ATP5PO, ATP6V1A, ATP6V1B2, ATP6V1E1, ATP6V1G1, ATPAF1, ATPAF2, AUH, AZGP1, BACC1, BAG2, BAG3, BANF1, BCAM, BCAP31, BCAS2, BCAT2, BCCIP, BCKDHA, BCKDHB, BCKDK, BCL2, BCL2L13, BCS1L, BDH2, BGN, BKGD, BLMH, BLVRA, BLVRB, BNIP3, BPGM, BPHL, BSG, BTF3, BTF3L4, BZW1, BZW2, C10orf71, C1QA, C1QB, C1QBP, C3, C4BPA, C5, C8B, C8G, C9, CA1, CA2, CA3, CAB39, CACNA1S, CACNA2D1, CACNG1, CACYBP, CALD1, CALML3, CALML5, CALR, CALU, CAMK2A, CAMK2B, CAMK2D, CAMK2G, CAND1, CAND2, CAP1, CAP2, CAPG, CAPN1, CAPN2, CAPN3, CAPNS1, CAPNS2, CAPRIN1, CAPZA1, CAPZA2, CAPZB, CARNS1, CARS2, CASP14, CASQ1, CASQ2, CAT, CAV1, CAVIN1, CAVIN2, CAVIN3, CAVIN4, CBFB, CBR1, CBR4, CBX3, CCAR2, CCDC124, CCDC22, CCDC47, CCDC51, CCT2, CCT3, CCT4, CCT5, CCT6A, CCT7, CCT8, CD2AP, CD34, CD36, CD38, CD44, CD59, CD9, CD93, CDC37, CDC42, CDH13, CDH5, CDIPT, CDK5RAP3, CDKN1B, CDV3, CELF1, CENPV, CES2, CFH, CFL1, CFL2, CHCHD3, CHDH, CHID1, CHMP1B, CHMP2A, CHMP4B, CHP1, CIAPIN1, CILP, CIRBP, CISD1, CKAP4, CKB, CKM, CKMT2, CLEC3B, CLIC4, CLIC5, CLIP1, CLNS1A, CLPX, CLTC, CLU, CLUH, CLYBL, CMA1, CMAS, CMBL, CMC1, CMC2, CMPK1, CMYA5, CNDP2, CNN1, CNOT12, COA3, COA6, COASY, COBL, COL12A1, COL14A1, COL15A1, COL18A1, COL1A1, COL1A2, COL3A1, COL4A1, COL4A2, COL6A1, COL6A2, COL6A3, COMT, COMTD1, COPA, COPB1, COPB2, COPE, COPG1, COPS2, COPS3, COPS4, COPS5, COPS6, COPS7A, COPS8, COQ10A, COQ3, COQ5, COQ6, COQ7, COQ8A, COQ9, CORO1B, CORO1C, COX15, COX19, COX20, COX4I1, COX5A, COX5B, COX6A2, COX6B1, COX6C, COX7A1, COX7A2, COX7A2L, COX8A, COXFA4, CP, CPA3, CPNE1, CPNE3, CPOX, CPPED1, CPT1B, CPT2, CPVL, CRADD, CRAT, CRBN, CRIP1, CRIP2, CRK, CRKL, CRYAB, CRYL1, CRYM, CRYZ, CS, CSDE1, CSE1L, CSNK1A1, CSNK2A1, CSRP1, CSRP3, CST3, CSTA, CSTB, CTBP1, CTNNA1, CTNNB1, CTNND1, CTSD, CTSG, CTSZ, CUL1, CUL2, CUL3, CUL4A, CUL5, CUTC, CYB5B, CYB5R1, CYB5R3, CYBRD1, CYC1, CYCS, CYRIB, CZIB, D2HGDH, DAG1, DAP3, DARS1, DARS2, DAZAP1, DBI, DBNL, DBP, DBT, DCAF8, DCD, DCN, DCPH1, DCPS, DCTN1, DCTN2, DCTN3, DCTN4, DCUN1D1, DCXR, DDAH1, DDB1, DDOST, DDX1, DDX17, DDX19A, DDX3X, DDX6, DECR1, DENR, DEPTOR, DERL1, DES, DFFA, DGLUCY, DHCR24, DHODH, DHRS7, DHRS7B, DHRS7C, DHTKD1, DHX15, DHX9, DIABLO, DIAPH1, DIP2C, DLAT, DLD, DLST, DMAC2L, DMD, DNAJA2, DNAJA4, DNAJB2, DNAJB4, DNAJB5, DNAJC11, DNAJC13, DNAJC19, DNM2, DNPH1, DOP1B, DPM1, DPP3, DPP9, DPT, DPYSL2, DRG1, DRG2, DSC1, DSG1, DSP, DSTN, DUSP23, DUSP28, DUSP3, DYNC1H1, DYNC1I2, DYNC1LI1, DYNLL1, DYNLL2, DYNLT1, DYSF, EARS2, ECHDC1, ECHDC2, ECHDC3, ECHS1, ECI1, ECI2, ECM1, ECPAS, EDC4, EDF1, EEA1, EEF1A1, EEF1A2, EEF1G, EEF2, EFHD1, EFL1, EFTUD2, EHBP1L1, EHD1, EHD2, EHD3, EHD4, EIF1, EIF1AY, EIF2A, EIF2B1, EIF2B2, EIF2B3, EIF2S1, EIF2S2, EIF2S3, EIF3A, EIF3B, EIF3C, EIF3D, EIF3E, EIF3F, EIF3G, EIF3I, EIF3J, EIF3L, EIF3M, EIF4A1, EIF4A2, EIF4A3, EIF4B, EIF4E, EIF4G1, EIF4G2, EIF4H, EIF5, EIF5B, EIF6, ELOB, ELOC, EMC1, EMC10, EMC3, EMC7, EMC8, EMD, EMILIN1, EML1, ENDOD1, ENDOG, ENO1, ENO2, ENO3, ENOPH1, ENSA, ENY2, EPB41, EPB41L2, EPB42, EPDR1, EPHX1, EPHX2, EPM2A, EPM2AIP1, EPN1, EPPK1, EPRS1, EPS15L1, ERAP1, ERGIC1, ERH, ERLIN2, ERP29, ERP44, ESD, ESYT1, ESYT2, ETF1, ETFA, ETFB, ETFDH, ETFRF1, ETHE1, EVPL, EZR, F13A1, F2, FABP3, FABP4, FABP5, FAF1, FAH, FAHD1, FAHD2A, FAM114A2, FAM120A, FAM162A, FARSA, FARSB, FASN, FASTKD2, FASTKD4, FBLN1, FBLN2, FBLN5, FBN1, FBP2, FBXO7, FDPS, FECH, FEN1, FERMT2, FGA, FGB, FGG, FH, FHL3, FHOD1, FIS1, FKBP1A, FKBP2, FKBP3, FKBP4, FKBP5, FKBP9, FLNA, FLNB, FLNC, FLOT2, FN1, FN3K, FN3KRP, FNTA, FSCN1, FSD2, FTH1, FTL, FUBP1, FUNDC2, FXN, FXR1, FYCO1, G3BP1, G3BP2, G6PD, GAA, GABARAPL2, GADD45GIP1, GALK1, GALM, GAMT, GANAB, GAPDH, GARS1, GATM, GBE1, GC, GCDH, GCLC, GCLM, GCN1, GDE1, GDI1, GDI2, GET3, GFM1, GGCT, GGT5, GHITM, GLO1, GLOD4, GLRX, GLRX3, GLRX5, GLTP, GLUD1, GLUL, GMPR, GMPS, GNA11, GNAI2, GNB2, GNG12, GNPDA1, GOSR2, GOT1, GOT2, GPAT3, GPC1, GPD1, GPD1L, GPD2, GPS1, GPT, GPT2, GPX1, GPX3, GPX4, GRB2, GRHPR, GRPEL1, GSDMA, GSN, GSR, GSS, GSTK1, GSTM1, GSTM2, GSTM3, GSTO1, GSTP1, GSTZ1, GTF2I, GYG1, GYS1, H1-0, H1-10, H1-2, H1-5, H2AC21, H2AZ1, H2BC11, H2BC12, H6PD, HACD1, HACL2, HADH, HADHA, HADHB, HAGH, HAL, HARS1, HAX1, HBB, HBD, HBG1, HBG2, HBS1L, HCCS, HDDC2, HDDC3, HDGF, HDHD2, HDHD5, HDLBP, HEBP2, HECTD1, HHATL, HIBADH, HIBCH, HIGD1A, HIKESHI, HINT1, HINT2, HINT3, HK1, HK2, HMBS, HMGB1, HMGB2, HMGCL, HMGCS2, HMGN2, HMOX1, HNRNPA1, HNRNPA2B1, HNRNPA3, HNRNPC, HNRNPD, HNRNPDL, HNRNPF, HNRNPH2, HNRNPH3, HNRNPM, HNRNPU, HNRNPUL1, HOMER1, HOMER3, HP, HP1BP3, HPRT1, HPX, HRC, HRG, HSCB, HSD17B10, HSD17B12, HSD17B4, HSDL1, HSDL2, HSP90AA1, HSP90AB1, HSP90B1, HSPA2, HSPA4, HSPA5, HSPA8, HSPA9, HSPB1, HSPB2, HSPB3, HSPB6, HSPB7, HSPB8, HSPBP1, HSPD1, HSPE1, HSPG2, HSPH1, HTATSF1, HUWE1, HYPK, IAH1, IARS1, IARS2, IBA57, IDE, IDH1, IDH2, IDH3A, IDH3G, IDI1, IDI2, IGBP1, IGFBP5, IGLL5, IL18, IL36G, ILF2, ILF3, ILK, IMPA1, IMPA2, IMPACT, IMPDH2, IPO5, IPO7, IQGAP1, ISCA2, ISOC1, ISOC2, IST1, ITGA1, ITGA6, ITGA7, ITGB1, ITIH1, ITIH2, ITIH3, ITIH4, ITIH5, IVD, IVL, JAGN1, JPH1, JPH2, JPT1, JPT2, JSRP1, JUP, KANK2, KARS1, KCTD12, KHDRBS1, KHSRP, KIF1C, KIF5B, KLHL31, KLHL34, KLHL40, KLHL41, KLK10, KLK7, KPLCE, KPNA3, KPNA4, KPNA6, KPNB1, KPRP, KRT13, KRT78, KRT80, KTN1, L2HGDH, LACTB, LACTB2, LAMA2, LAMA4, LAMA5, LAMB1, LAMB2, LAMC1, LAMP2, LAMTOR3, LANCL1, LANCL2, LAP3, LARP1, LARS1, LASP1, LCMT1, LCN1, LDHB, LDHD, LETM1, LGALS1, LGALS3, LGALS3BP, LGALSL, LHPP, LIMCH1, LMAN1, LMAN2, LMCD1, LMNA, LMNB1, LMNB2, LMO7, LMOD1, LMOD2, LMOD3, LONP1, LPCAT3, LPP, LRG1, LRPAP1, LRPPRC, LRRC14B, LRRC2, LRRC20, LRRC32, LRRC39, LRRC47, LSM3, LSM6, LSM8, LSMEM2, LTA4H, LTF, LUM, LYPLA1, LYPLAL1, LYRM7, LYST, LYZ, LZIC, MACROD1, MACROH2A1, MAGED2, MAGOH, MAGT1, MAIP1, MAN2C1, MANF, MAOA, MAOB, MAP2K1, MAP2K2, MAP2K3, MAP2K4, MAP2K6, MAP4, MAPK1, MAPK12, MAPK14, MAPK3, MAPRE1, MAPRE2, MARCHF5, MARCKS, MARS1, MAT2A, MAT2B, MAVS, MB, MBNL1, MCAM, MCCC1, MCEE, MCU, MDH2, ME1, ME2, MECP2, MECR, MEIOC, MEMO1, METAP2, MFAP4, MFAP5, MFGE8, MFN2, MGLL, MGST2, MGST3, MIA3, MICOS13, MICU1, MICU2, MIMS1, MIPEP, MIX23, MLEC, MLIP, MLYCD, MMAA, MMAB, MME, MMUT, MOB1B, MOCS2, MOGS, MPC1, MPC2, MPI, MPST, MRC2, MRPL11, MRPL12, MRPL13, MRPL14, MRPL15, MRPL16, MRPL17, MRPL18, MRPL19, MRPL2, MRPL20, MRPL22, MRPL24, MRPL28, MRPL30, MRPL32, MRPL37, MRPL39, MRPL4, MRPL41, MRPL44, MRPL46, MRPL49, MRPL55, MRPL9, MRPS11, MRPS14, MRPS15, MRPS16, MRPS2, MRPS22, MRPS23, MRPS25, MRPS26, MRPS27, MRPS28, MRPS31, MRPS34, MRPS35, MRPS5, MRPS7, MRPS9, MRRF, MSI2, MSN, MSRB2, MTAP, MTARC2, MTFP1, MTFR1L, MTHFD1, MTHFS, MTM1, MTPN, MTX1, MTX2, MUSTN1, MYADM, MYBPC1, MYBPC2, MYBPH, MYDGF, MYH1, MYH10, MYH13, MYH2, MYH3, MYH4, MYH6, MYH7, MYH7B, MYH8, MYH9, MYL1, MYL11, MYL2, MYL3, MYL4, MYL5, MYL6, MYL6B, MYL9, MYLK, MYLK2, MYO18A, MYO18B, MYO1C, MYOCD, MYOF, MYOM1, MYOM3, MYORG, MYOT, MYOZ1, MYOZ2, MYOZ3, MYPN, NAA10, NAA15, NAA50, NACA, NADK2, NAE1, NAGK, NAMPT, NANS, NAP1L1, NAPA, NAPG, NARS1, NAXD, NAXE, NCALD, NCCRP1, NCEH1, NCKAP1, NDRG2, NDUFA1, NDUFA10, NDUFA11, NDUFA12, NDUFA13, NDUFA2, NDUFA5, NDUFA7, NDUFA8, NDUFA9, NDUFAB1, NDUFAF2, NDUFAF3, NDUFAF4, NDUFAF6, NDUFAF7, NDUFB1, NDUFB10, NDUFB11, NDUFB3, NDUFB4, NDUFB5, NDUFB6, NDUFB7, NDUFB8, NDUFB9, NDUFC2, NDUFS2, NDUFS4, NDUFS5, NDUFS6, NDUFS7, NDUFS8, NDUFV1, NDUFV2, NDUFV3, NEB, NEK7, NEK9, NES, NEURL1, NHLRC2, NIBAN1, NIBAN2, NID1, NID2, NIF3L1, NIPSNAP2, NIPSNAP3A, NIPSNAP3B, NIT1, NIT2, NLN, NLRX1, NME1, NMNAT3, NMT1, NNMT, NNT, NOL3, NONO, NPC2, NPEPPS, NPLOC4, NPM1, NQO2, NRAP, NRDC, NSFL1C, NT5C, NT5C1A, NT5DC3, NTMT1, NTPCR, NUBP1, NUBPL, NUCB1, NUCLEOLIN, NUDCD2, NUDT16, NUDT19, NUDT21, NUDT3, NUDT9, NUMA1, NUP155, NUTF2, OCIAD1, OGDH, OGN, OLA1, OPA1, OPA3, OPLAH, OPTN, ORM1, ORM2, OSBP, OSBPL1A, OTUB1, OXA1L, OXCT1, OXSR1, P4HB, PA2G4, PABPC1, PACSIN3, PADI2, PAFAH1B1, PAFAH1B2, PAFAH1B3, PAICS, PAIP1, PAK1, PAK2, PALLD, PALMD, PARK7, PARP1, PARVA, PARVB, PBXIP1, PC, PCBD1, PCBD2, PCBP1, PCBP2, PCCA, PCCB, PCMT1, PCNP, PCYOX1, PCYT1A, PCYT2, PDAP1, PDCD5, PDCD6, PDCD6IP, PDF, PDHA1, PDHB, PDHX, PDIA3, PDIA4, PDIA6, PDK1, PDK2, PDK4, PDLIM1, PDLIM3, PDLIM5, PDP1, PDPR, PDXK, PEBP1, PECAM1, PELO, PEPD, PET100, PF4, PFDN1, PFDN2, PFDN4, PFDN5, PFKFB1, PFKL, PFKM, PFN1, PFN2, PGAM1, PGAM2, PGAM5, PGD, PGK1, PGK2, PGLS, PGM1, PGM2, PGM2L1, PGM5, PGP, PGPEP1, PGRMC1, PGRMC2, PHB1, PHB2, PHKA1, PHKA2, PHKB, PHKG1, PHPT1, PHYKPL, PICALM, PIGK, PIGR, PIN1, PIN4, PIP, PITHD1, PITPNA, PITPNB, PITRM1, PKM, PKP1, PKP3, PLA2G4C, PLAA, PLCD4, PLEC, PLG, PLGRKT, PLIN1, PLIN2, PLIN3, PLIN5, PLN, PLPBP, PLS3, PLXDC2, PMPCA, PMPCB, PNP, PNPO, PNPT1, POF1B, POFUT1, POR, POSTN, POTEF, POTEI, PPA1, PPA2, PPBP, PPIA, PPIB, PPIC, PPIF, PPIH, PPIL1, PPIL3, PPL, PPM1A, PPM1B, PPP1CA, PPP1CB, PPP1R12A, PPP1R12B, PPP1R14B, PPP1R1A, PPP1R2, PPP1R3A, PPP1R7, PPP2CB, PPP2R1A, PPP2R2A, PPP2R3A, PPP2R5A, PPP2R5D, PPP3CA, PPP3CB, PPP3R1, PPP5C, PPP6C, PPTC7, PRCP, PRDX1, PRDX2, PRDX3, PRDX4, PRDX5, PRDX6, PREB, PRELP, PREP, PRKAA2, PRKAB2, PRKACB, PRKAG1, PRKAR1A, PRKAR2A, PRKCQ, PRKCSH, PRKDC, PRKG1, PRKRA, PRMT5, PROB1, PRPF19, PRPS1, PRPSAP1, PRPSAP2, PRRC1, PRUNE1, PRXL2A, PSAP, PSIP1, PSMA1, PSMA2, PSMA3, PSMA4, PSMA5, PSMA6, PSMA7, PSMB1, PSMB2, PSMB4, PSMB5, PSMB6, PSMB7, PSMC1, PSMC2, PSMC3, PSMC5, PSMC6, PSMD1, PSMD10, PSMD11, PSMD12, PSMD13, PSMD14, PSMD2, PSMD3, PSMD4, PSMD5, PSMD6, PSMD7, PSMD8, PSMF1, PSPC1, PTBP1, PTCD3, PTER, PTGES2, PTGR1, PTGR2, PTGR3, PTK2, PTMS, PTPA, PTPN11, PTPRM, PTRH2, PTRHD1, PUDP, PURA, PURB, PYCARD, PYGB, PYGL, PYGM, QARS1, QDPR, RAB10, RAB11B, RAB12, RAB13, RAB14, RAB18, RAB1A, RAB1B, RAB21, RAB24, RAB2A, RAB5A, RAB5B, RAB5C, RAB6A, RAB7A, RAB8B, RABEP1, RABL3, RAC1, RACK1, RAD21, RAD23A, RAD23B, RAE1, RALA, RALY, RAN, RANBP1, RANGAP1, RAP1A, RAP1B, RAP2C, RARS1, RASA4B, RBBP4, RBKS, RBM3, RBM39, RBM8A, RBMX, RBP4, RCN1, RCN2, RCSD1, RDH14, RDX, REEP5, RER1, RGN, RHOA, RHOT1, RIDA, RMDN1, RNF114, RNF123, RNF14, RNPEP, ROMO1, RPA1, RPIA, RPL10, RPL10A, RPL11, RPL12, RPL13, RPL13A, RPL14, RPL15, RPL17, RPL18, RPL18A, RPL19, RPL21, RPL22, RPL23, RPL23A, RPL24, RPL26, RPL27, RPL27A, RPL28, RPL29, RPL3, RPL30, RPL31, RPL32, RPL34, RPL35, RPL35A, RPL36A, RPL37A, RPL38, RPL3L, RPL4, RPL5, RPL6, RPL7, RPL8, RPL9, RPLP0, RPLP1, RPLP2, RPN1, RPN2, RPS10, RPS11, RPS12, RPS13, RPS14, RPS15, RPS15A, RPS16, RPS19, RPS2, RPS20, RPS21, RPS23, RPS24, RPS26, RPS27, RPS27L, RPS28, RPS29, RPS3, RPS3A, RPS4X, RPS5, RPS6, RPS6KA3, RPS7, RPS8, RPSA, RRAD, RRAGC, RRAS, RRAS2, RRBP1, RRM2B, RSU1, RTCA, RTCB, RTN2, RTN3, RTN4, RTN4IP1, RTRAF, RUVBL2, RYR1, S100A1, S100A10, S100A11, S100A13, S100A14, S100A16, S100A4, S100A6, S100A7, S100A8, S100A9, SAA4, SACM1L, SAE1, SAFB, SAMHD1, SAMM50, SAR1A, SAR1B, SARS1, SART3, SBDS, SBSN, SCARB2, SCCPDH, SCFD1, SCFD2, SCO1, SCP2, SCRN2, SCRN3, SDHA, SDHB, SDHC, SDHD, SDR39U1, SEC11A, SEC22B, SEC23A, SEC24C, SEC31A, SEC61A1, SEC62, SELENBP1, SELENOW, SENP8, SEPTIN11, SEPTIN2, SEPTIN7, SERBP1, SERPINA12, SERPINA3, SERPINA4, SERPINB1, SERPINB12, SERPINB2, SERPINB3, SERPINB4, SERPINB5, SERPINB6, SERPINB8, SERPINC1, SERPIND1, SERPING1, SERPINH1, SET, SF3A3, SF3B1, SFN, SFPQ, SFXN1, SFXN4, SGCA, SGCB, SGCG, SGTA, SH3BGR, SH3BGRL, SH3BGRL3, SH3GL1, SH3GLB1, SH3GLB2, SH3KBP1, SHMT2, SIRT3, SIRT5, SKIC8, SKP1, SLC16A3, SLC1A4, SLC25A11, SLC25A12, SLC25A20, SLC25A3, SLC25A4, SLC25A46, SLC25A5, SLC25A6, SLC27A1, SLC2A1, SLC4A1, SLC75A1, SLIRP, SLMAP, SMAP1, SMC1A, SMIM20, SMPX, SMTN, SMTNL2, SMYD1, SMYD5, SNCA, SND1, SNRNP200, SNRNP70, SNRPA, SNRPA1, SNRPB, SNRPD1, SNRPD2, SNRPD3, SNRPE, SNTA1, SNTB1, SNU13, SNX12, SNX17, SNX2, SNX3, SOD1, SOD3, SORBS1, SORBS2, SORBS3, SORD, SPAG7, SPATA20, SPCS2, SPEG, SPG7, SPR, SPRYD4, SPTA1, SPTBN1, SQOR, SRI, SRM, SRP14, SRP9, SRPRA, SRPRB, SRSF1, SRSF2, SRSF3, SRSF6, SRSF7, SRSF9, SSR1, SSR3, SSR4, ST13, STAC3, STAT1, STAT3, STAT5B, STBD1, STIM1, STIP1, STMN1, STOM, STOML2, STRAP, STRN, STT3A, STT3B, STUB1, STX4, STXBP3, STYXL2, SUB1, SUCLA2, SUCLG1, SUCLG2, SULT2B1, SUMO2, SUN1, SUN2, SUOX, SUPV3L1, SVIL, SYAP1, SYNC, SYNCRIP, SYNE2, SYNJ2BP, SYNM, SYNPO, SYNPO2, SYNPO2L, SYPL1, SYPL2, TACC2, TACO1, TAGLN, TAGLN2, TALDO1, TANGO2, TAPT1, TARDBP, TARS1, TARS3, TATDN1, TBC1D17, TBCA, TBCB, TBCC, TCAP, TCP1, TECR, TF, TFAM, TFG, TFRC, TGFBI, TGM2, TGM3, TGM5, THAP4, THBS1, THBS4, THEM6, THOP1, THRAP3, TIGAR, TIMCC, TIMM10, TIMM13, TIMM17B, TIMM21, TIMM29, TIMM44, TIMM50, TIMM9, TIMMDC1, TINAGL1, TIPRL, TKFC, TKT, TLN1, TLN2, TM9SF4, TMA7, TMCO1, TMED1, TMED10, TMED2, TMED4, TMED5, TMED9, TMEM109, TMEM11, TMEM126A, TMEM143, TMEM167A, TMEM177, TMEM205, TMEM38A, TMEM38B, TMEM43, TMEM65, TMEM70, TMLHE, TMOD1, TMOD3, TMOD4, TMSB4X, TMT1A, TMX2, TMX3, TMX4, TNNC1, TNNC2, TNNI1, TNNI3, TNPO1, TNS1, TOGARAM2, TOLLIP, TOM1, TOMM22, TOMM40, TOMM40L, TOMM7, TOMM70, TOR1AIP1, TP53RK, TPD52L2, TPI1, TPM2, TPM3, TPM4, TPP1, TPP2, TPPP3, TPT1, TRA2B, TRAP1, TRDN, TREX2, TRIM29, TRIM54, TRIM72, TRIP10, TRIP11, TRMT10C, TSFM, TSG101, TSLIG1, TSLIG3A, TSLIG3B, TSN, TSPO, TST, TTN, TTR, TUBA1A, TUBA4A, TUBB2A, TUBB4B, TUBB6, TUFM, TWF2, TXLNB, TXN, TXN2, TXNDC12, TXNDC17, TXNDC5, TXNL1, TXNRD1, TXNRD2, TYMP, UBA1, UBA6, UBAC1, UBAP2L, UBB, UBE2D1, UBE2D3, UBE2F, UBE2G1, UBE2H, UBE2I, UBE2K, UBE2L3, UBE2M, UBE2N, UBE2O, UBE2V2, UBE3A, UBE3C, UBL4A, UBL5, UBQLN1, UBR2, UBR3, UBR4, UBXN1, UCHL1, UCHL3, UCHL5, UFC1, UFD1, UFL1, UGGT1, UGP2, ULK3, UNC45B, UQCC1, UQCC2, UQCC5, UQCR10, UQCR11, UQCRB, UQCRC1, UQCRC2, UQCRFS1, UQCRH, UQCRQ, UROD, USO1, USP13, USP14, USP15, USP24, USP5, USP7, USP9X, UTRN, VAMP3, VAPA, VAPB, VASP, VAT1, VBP1, VCAN, VCL, VCP, VDAC1, VDAC2, VDAC3, VIM, VKORC1L1, VPS13C, VPS25, VPS26A, VPS35, VPS36, VPS37C, VPS4A, VPS4B, VTA1, VTN, VWA1, VWA8, VWF, WARS1, WBP2, WDR1, WDR19, WDR77, WIPI1, XIRP1, XIRP2, XPNPEP1, XPO1, XRCC5, XRCC6, YARS1, YARS2, YBX1, YBX3, YKT6, YOD1, YWHAB, YWHAG, YWHAH, YWHAQ, YWHAZ, ZC3H15, ZW10
